Gene lists read by software from the paper's tables and supplementary files (Rummagene). Names were converted to human gene symbols, whatever the organism studied; row order is not kept.

Genes (15): RBM15 METTL16 HNRNPA2B1 YTHDC2 YTHDF3 ZC3H13 YTHDF1 RBM15B IGF2BP1 ALKBH5 YTHDF2 METTL14 HNRNPC WTAP VIRMA
Column: medscimonit-26-e928400.nxml--Unnamed_0
Caption: the number of events of loss (941/3708) and gain (1023/3708) being similar (Figure 1B) (**Table 2**)  Different copy number variation (CNV) patterns occurring in soft-tissue sarcoma samples (n=206)WriterMETTL14METTL16WTAPRBM15RBM15BZC3H13KIAA1429EraserALKBH5ReaderYTHDC2YTHDF1YTHDF2YTHDF3HNRNPCHNRNPA2B1IGF2BP1

Paper: PMC7780893
